Gene lists read by software from the paper's tables and supplementary files (Rummagene). Names were converted to human gene symbols, whatever the organism studied; row order is not kept.

Genes (7): CCL20 CD40LG CD44 GAPDH HAS2 SPP1 VEGFA
Column: iovs-62-12-18.nxml--Geans
Caption: CCL20, collagen I, HAS2, and VEGF were designed by Sangon Biotech (Sangon, Shanghai, China; **Table 2**)  All Primers and Probes SequencesOPNCD40LCD44NF-κBCCL20CollagenⅠHAS2VEGFGAPDH

Paper: PMC8458783
